Source: Rummagene, which extracts columns of genes from supplementary tables. Genes are given as human symbols even where the study used another organism, and not in the table's order.

Genes (15): MME CCR6 ITGB1 CD44 CCR7 CD86 CXCR4 ITGAV BSG CD33 CD58 CXCR1 CCR3 CD40 ITGB3
Column: ol-15-04-4849.nxml--Surface_marker
Caption: on cells from in vitro cultures was evaluated using a wide range of mAbs (**Table IV**)  Expression of selected surface markers on gastric adenocarcinoma cell linesCD10CD29CD33CD40CD44CD44v5CD44v6CD51CD58CD61CD86HLA-ABCCCR3CCR6CCR7CXCR1CXCR4c-METHer-2/neuTag72Epithelial AntigenMucin1(CD227)EMMPRIN

Paper: PMC5840753
